Paper: PMC7210712
Gene lists read by software from the paper's tables and supplementary files (Rummagene). Names were converted to human gene symbols, whatever the organism studied; row order is not kept.

Column: coaa039.nxml--Unnamed_0; coaa039.nxml--Female_ID
Caption: 6026 ng/g (± 1415 SEM). The individual baseline and peak mean are shown in **Table 2**  Baseline and peak mean concentrations of faecal oestrogens and progestagen metabolites for individual hoary foxes in samples collected for 12 monthsF1F2F3F4F5F6F7F8
Genes (6): F8, F7, F3, F2, ATP5PF, F5
